Source: Rummagene, which extracts columns of genes from supplementary tables. Genes are given as human symbols even where the study used another organism, and not in the table's order.

Genes (7): ARID1A, CDKN2A, IMP3, L1CAM, MLH1, PTEN, TP53
Column: 12885_2015_Article_1487.nxml--Immunohistochemical_marker
Caption: brief summary of the selected markers that will be tested is given in Table **1**  Immunohistochemical analysisIMP3P53ER and PRMLH1PTENBeta-cateninP16Ki-67StathminARID1AL1CAM

Paper: PMC4485884
